Paper: PMC7360968
Gene lists read by software from the paper's tables and supplementary files (Rummagene). Names were converted to human gene symbols, whatever the organism studied; row order is not kept.

Column: EMBJ-39-e103812-s003.xlsx-Table_EV2-Table_EV2_Detailed_list_of_primers_utilized_in_this_study
Caption: Sequencing Facility (CBMSO–UAM). The primers used to amplify the target genes are detailed in **Table EV2**  Table EV2  Click here for additional data file
Genes (10): FSTL1 GAPDH OSTN LIF IL15 SPARC SLC2A1 MSTN IL6 SLC2A3
